Gene lists read by software from the paper's tables and supplementary files (Rummagene). Names were converted to human gene symbols, whatever the organism studied; row order is not kept.

Genes (19): BLK, CCR7, ICAM1, CD4, CCL21, LTBR, TBX21, CD19, NCR1, SPIB, CCL19, FOXP3, CXCR5, LTB, CD86, CD22, CD8A, CXCL13, VCAM1
Column: VCO-23-10.nxml-TABLE_2-Unnamed_0

Paper: PMC11830466
